Gene lists read by software from the paper's tables and supplementary files (Rummagene). Names were converted to human gene symbols, whatever the organism studied; row order is not kept.

Genes (19): MEF2C, PICALM, INPP5D, MS4A6A, CD2AP, CASS4, DSG2, CELF1, FERMT2, BIN1, CLU, SORL1, CD33, EPHA1, PTK2B, ABCA7, CR1, NME8, ZCWPW1
Column: 13148_2019_Article_729.nxml--Unnamed_2
Caption: load for AD in the Finnish study subjects, we analyzed the APOE genotypes and **2**  Genetic risk load for Alzheimer’s disease in the Finnish twin pairs and unrelated individualsClosest geneSLC24A4-RIN3PICALMCELF1CD2APSORL1EPHA1ZCWPW1FERMT2MEF2CNME8PTK2BINPP5DCD33ABCA7CR1BIN1CASS4DSG2HLA-DRB5/-DRB1CLUMS4A6A

Genes (10): TSNARE1, SEMA5A, GTF3C2, CNPY1, ADARB2, ACTA1, CLIP2, ARHGAP8, ARAP2, DEAF1
Column: 13148_2019_729_MOESM2_ESM.xlsx-c_Both_Fin_DMS-Unnamed_5
Caption: bisulfite sequencing (RRBS) as described in the “Methods” section (Table 1). This comparison revealed 4**2**  Table of differentially methylated sites associated with Alzheimer’s disease. Differentially methylated sites in Alzheimer’s disease discordant a) monozygotic, b) dizygotic and in c) both twin pair groups and d) in brain of non-twin subjects with Alzheimer’s disease in comparison to reference subjects. (XLSX 415 kb)

Genes (9): ARAP2, DEFA1, DEAF1, CLIP2, CNPY1, ADARB2, GTF3C2, SEMA5A, ARHGAP8
Column: 13148_2019_729_MOESM5_ESM.xlsx-GSE63061_blood-Unnamed_1
Caption: was detected; however, there were no differences between AD cases and controls (Additional file **5**)  Gene expression level of candidate genes in blood of non-twin subjects with Alzheimer’s disease in comparison to reference subjects. Gene expression levels of the candidate genes from Additional file 2c in GEO NCBI data from blood (GSE63061) of non-twin subjects with Alzheimer’s disease in comparison to reference subjects. (XLSX 12 kb)

Paper: PMC6721173
